Paper: PMC8699401
Source: Rummagene, which extracts columns of genes from supplementary tables. Genes are given as human symbols even where the study used another organism, and not in the table's order.

Column: cancers-13-06235.nxml--Gene
Caption: ten upregulated genes with the greatest FC between patients with good and poor outcome (**Table 2**)  Genes with the greatest differences in expression between patients with good and poor outcome to vinflunine treatment, ranked by fold changeGenes downregulated in patients with good outcome to vinflunine treatmentC3+C18F2B3:D19CDR1IGFBP3IGF2CCDC80JCHAINCXCL8S100A9TM4SF1IGLL5Genes upregulated in patients with good outcome to vinflunine treatmentGRHL3SCINCXorf57GSTM1SCNN1GEMX2DMKNTMEM97CRHSPTSSB
Genes (18): CCDC80, CRH, CXCL8, DMKN, EMX2, GRHL3, GSTM1, IGF2, IGFBP3, IGLL5, JCHAIN, RADX, S100A9, SCIN, SCNN1G, SPTSSB, TM4SF1, TMEM97
